Source: Rummagene, which extracts columns of genes from supplementary tables. Genes are given as human symbols even where the study used another organism, and not in the table's order.

Genes (8): ACTB, IL15, MICA, MICB, RAET1E, ULBP1, ULBP2, ULBP3
Column: PATH-240-425-s006.xlsx-Sheet1-Table_S2_Primers_used_in_this_study
Caption: Table S2. Primers used in this study  Click here for additional data file

Paper: PMC5111592
